Source: Rummagene, which extracts columns of genes from supplementary tables. Genes are given as human symbols even where the study used another organism, and not in the table's order.

Genes (10): GAPDH, GCK, IDH3A, NDUFS1, OGDH, PC, PFKFB4, PGAM2, SDHC, SLC2A1
Column: NIHPP2024.12.29.630665V1-supplement-1.pdf-6-insulin

Genes (8): ATP5F1B, ATP5IF1, CACNA1D, COX11, EIF2AK3, ERN1, KCNJ11, PTPRC
Column: NIHPP2024.12.29.630665V1-supplement-1.pdf-6-UQCRQ

Genes (6): C11orf65, IDH3A, NDUFS1, OGDH, PC, PGAM2
Column: NIHPP2024.12.29.630665V1-supplement-1.pdf-6-GCK

Genes (6): ATP5F1B, ATP5IF1, C11orf65, COX11, EIF2AK3, ERN1
Column: NIHPP2024.12.29.630665V1-supplement-1.pdf-6-UQCRQ_1

Genes (5): ATP5F1B, ATP5IF1, C11orf65, COX11, EIF2AK3
Column: NIHPP2024.12.29.630665V1-supplement-1.pdf-6-UQCRQ_2

Genes (15): ATP5F1B, ATP5IF1, CACNA1D, COX11, EIF2AK3, GAPDH, GCK, IDH3A, KCNJ11, NDUFS1, OGDH, PC, SDHC, SLC2A1, UQCRQ
Column: NIHPP2024.12.29.630665V1-supplement-1.pdf-13-Primary_Antibody

Paper: PMC11703223
